Paper: PMC9709478
Source: Rummagene, which extracts columns of genes from supplementary tables. Genes are given as human symbols even where the study used another organism, and not in the table's order.

Column: Table_7.xls-diff5_hg19-Supplementary_table_7_Differentially_expressed_genes
Caption: Click here for additional data file
Genes (658): A3GALT2 ABCA1 ABCA13 ABCB11 ABCG5 ABCG8 ACHE ACOD1 ACOX2 ACSL1 ACSS3 ADAM12 ADAMTS2 ADAMTS3 ADAMTS7 ADGRG2 ADGRG3 ADM ADORA1 ADORA3 AHSP AIM2 AJAP1 ALOX15B ALOX5AP ALPL AMHR2 AMPH ANKRD2 ANKRD22 ANKRD34B ANKRD45 ANLN ANOS1 ANTXRL ANXA3 AOC1 AP3B2 APBA1 APOBEC3A_B APOBEC3B APOL4 APOL5 AQP9 AREG ARG1 ARHGEF17 ARPP21 ARSJ ART4 ASIC1 ASPG ASPH ASPNAT ATP1A2 ATP2C2 ATP6V1C2 AXL AZU1 B3GNT5 B4GALT5 BAMBI BASP1 BATF2 BCL2A1 BCL6 BEAN1 BEND7 BEX1 BHMT2 BIRC5 BMX BNIP5 BPI BTNL3 C11orf87 C11orf91 C17orf107 C1QC C1orf146 C1orf226 C3AR1 C4BPA C5orf47 C8B C8orf88 C9orf152 C9orf50 CA1 CA12 CA4 CACNA1E CAMK1G CAMK2A CAMP CAPN13 CASP5 CBS CCDC73 CCIN CCL3L1 CCM2L CCNA1 CCNB2 CD163L1 CD177 CD207 CD24 CD274 CDC20 CDC25A CDCA5 CDH6 CEACAM1 CEACAM6 CEACAM8 CEBPE CELA2A CENPA CEP55 CFAP126 CFAP77 CFAP97D1 CH25H CHAC1 CHIT1 CHMP4C CKAP4 CLDN22 CLEC4D CLEC4E CLEC4F CLEC5A CMPK2 CNGA4 CNTD1 COL13A1 COL17A1 COL26A1 COL5A1 COL5A3 COX6B2 CPE CR1 CREB3L1 CRHR2 CRISP2 CRISP3 CRYM CSMD1 CTSG CUX2 CXCL1 CXCL14 CXCL2 CXCL3 CXCL8 CYP19A1 CYP1A1 CYP1B1 CYP26A1 CYP46A1 CYP7A1 CYSTM1 CYYR1 DAAM2 DACH1 DCANP1 DCC DCN DDIAS DDN DEFA4 DEPDC1 DEPP1 DHRS9 DKK3 DMRTC2 DNAAF1 DNAH17 DNASE1L3 DOC2B DPEP1 DRC1 DSC1 DSCAML1 DUSP1 DYNLT5 DYSF E2F8 ECHDC3 ECRG4 EDNRB EHF ELANE ENHO ENPP1 EPB41L4B EPCAM EPHA2 ERFE ERG ETV7 EXOSC4 F3 F5 FABP2 FAM107A FAM110B FAM20A FAM221B FAP FBLN2 FBXL13 FBXO39 FCAR FCER1A FCER1G FCGR1A FFAR3 FGF13 FGF22 FIBCD1 FIGN FKBP6 FNDC4 FOLR1 FOLR3 FOS FOSL1 FOXC1 FOXD3 FOXM1 FOXQ1 FSIP2 FUT7 G0S2 GADD45A GADD45G GALNT14 GALNT9 GARIN1B GARIN4 GATA5 GATA6 GBP1 GBP6 GCA GCKR GDF10 GDF15 GDF2 GFPT2 GGT5 GK3 GLDN GLOD5 GLP1R GPC3 GPM6B GPR17 GPR27 GPR4 GPR84 GPR87 GRB10 GSDMC GUCY2F GYG1 H1-5 H2AC12 H2AC14 H2AC16 H2AC4 H2AC7 H2BC14 H2BC17 H2BC3 H3C3 H3C4 H3C7 H3C8 H4C2 H4C4 HBD HBE1 HIF3A HJURP HK3 HMMR HP HPD HPN HSD3B7 HSPA4L HSPA6 HTRA3 HYDIN IDI2 IER3 IFI27 IFI44 IFI44L IFI6 IFIT1 IFIT3 IFITM2 IFITM3 IGFBP2 IHO1 IL10 IL18R1 IL18RAP IL1A IL1R1 IL1R2 IL1RN IL22RA2 IL23R IL27 IL36A IL36R INA INAVA INHBA INHBB INSC IQGAP3 IRAK3 ISG15 ITGA7 ITGA8 ITGA9 ITGB4 ITLN2 JUN KAZN KCNA5 KCNE1 KCNG2 KCNH7 KCNJ15 KCNJ2 KCNK10 KCNK17 KCNMA1 KCNT2 KCTD19 KIAA1755 KIF18B KIF20A KIF4A KL KLF14 KLHDC7A KLHDC8A KLRG2 KREMEN1 KRT2 KRT5 LAMA2 LBP LCE5A LCN2 LDB2 LHX1 LHX4 LIFR LILRA5 LILRA6 LIMK2 LMNB1 LMOD1 LOXL1 LRG1 LRP1B LRP4 LRRC26 LRRC36 LRRC70 LRRN1 LRRN3 LSMEM2 LTF LY6G6C LY6G6D LYPD2 MAB21L3 MANSC1 MAOA MAOB MAP2K6 MAPK14 MATN4 MCEMP1 MCM10 MGAM MLNR MMP27 MMP8 MMP9 MNX1 MPO MRAP2 MRO MS4A4A MSX1 MUC1 MXRA8 MYO10 NAIP NAMPT NCKAP5 NDST3 NECAB1 NECTIN2 NELL2 NES NFE2 NFIL3 NFKBIA NLRC4 NMNAT2 NOG NOS1AP NPPA NR1I3 NR2E1 NRCAM NRN1 NSG2 NSUN7 NTN4 NTSR1 NWD1 NXF3 NXNL2 OASL OLAH OLFM4 OLR1 OMG OPLAH OR2B6 OR52M1 OR52N1 OR52W1 OR56A5 ORM1 ORM2 OSM OTOF OTOGL PADI2 PADI4 PAX3 PBK PCDHB2 PCK1 PCOLCE2 PCSK9 PDCD1LG2 PDE4C PDYN PFKFB2 PFKFB3 PGD PGF PGLYRP1 PIMREG PITX1 PKD1L3 PKMYT1 PLAU PLBD1 PLD4 PLIN4 PLK2 PLPPR4 PLSCR1 PNMA8A PNPLA1 POU5F1 PP2D1 PPARG PPM1E PPP1R15A PPP1R3B PRAME PRDM5 PROK2 PRRG4 PRRT4 PRSS22 PRSS35 PRSS50 PRTN3 PSTPIP2 PTGFR PTGR1 PTGS2 PTX3 PYGL QPCT RAP1GAP RBM20 RCVRN RD3L RELN RETN RGL4 RGS16 RHAG RHOV RIMS2 RLN3 RNASE1 RNASE2 RNASE3 ROPN1L RRM2 RSAD2 RSPH9 S100A12 S100A7 S100A8 S100A9 S100P SACK1A SAMSN1 SAT1 SCARA5 SCART1 SCGB3A1 SCN2B SCN5A SCN7A SCNN1B SCRG1 SDC1 SEMA3B SEMA3F SEMA6B SERPINA2 SERPINB10 SERPINB13 SERPINB2 SERPING1 SEZ6 SEZ6L SFRP1 SH2D4A SH3D19 SHANK1 SHOC1 SHOX2 SHROOM2 SIAH3 SIGLEC5 SIPA1L2 SLC12A3 SLC1A3 SLC22A4 SLC24A2 SLC26A8 SLC28A1 SLC28A3 SLC2A14 SLC2A3 SLC35F3 SLC4A10 SLC4A3 SLC51A SLC5A9 SLC6A19 SLC8A2 SLC9A4 SLCO4A1 SLIT3 SLPI SMIM1 SMIM10 SMOC1 SMTNL1 SOCS3 SOST SPAG6 SPATA12 SPATC1 SPDYA SPINK4 SPON1 SPSB4 SPTA1 SRGAP1 SRGN ST18 ST6GALNAC3 STAB2 SUCNR1 SYCE3 SYN2 SYNC SYTL5 TAAR1 TACSTD2 TARM1 TAS2R38 TCN1 TDRD9 TFF3 TG TGFA TICRR TIFAB TIMP4 TIPE3 TLR5 TM4SF20 TMC5 TMEM119 TMEM132C TMEM45A TMEM52B TMEM54 TMEM92 TMEM98 TMT1B TNFAIP6 TP53I3 TPST1 TRIB1 TRIM15 TRIM6 TRIM71 TSKU TSPAN12 TXN TYMS UCHL1 UCN2 UNC5A UPB1 UPP2 VAT1L VNN1 VNN2 VSIG4 VWA2 VWA3B WFDC1 XKR3 ZDHHC19 ZMAT4 ZNF438 ZNF608 ZNF662 ZNF705A

Column: Table_3.xls-cor_PcGene_r-Supplementary_table_3_Correlation_between_NETosis_genes_and_NETosis_PC1
Caption: Click here for additional data file
Genes (103): C1QA C1QB C1QC CAMP CBX1 CYBA CYBB DEFA1 DEFA1B DEFA3 DEFA4 DNASE1 ELANE FCGR2A H1-0 H1-10 H1-2 H1-3 H1-4 H1-5 H1-6 H2AC11 H2AC13 H2AC14 H2AC15 H2AC16 H2AC17 H2AC20 H2AC6 H2AC7 H2AX H2AZ1 H2BC10 H2BC11 H2BC12L H2BC13 H2BC14 H2BC15 H2BC17 H2BC21 H2BC3 H2BC4 H2BC5 H2BC6 H2BC7 H2BC8 H2BC9 H3-3A H3-3B H3-5 H3C1 H3C10 H3C11 H3C12 H3C13 H3C14 H3C15 H3C2 H3C3 H3C4 H3C6 H3C7 H3C8 H4C1 H4C11 H4C12 H4C13 H4C14 H4C15 H4C2 H4C3 H4C4 H4C5 H4C6 H4C8 H4C9 HMGB1 IFNAR1 IFNAR2 IL18 IL1B MAPK1 MAPK11 MAPK12 MAPK13 MAPK14 MAPK3 MPO NCF1 NCF2 NCF4 PADI4 PIN1 PRKCA PRKCB PRKCD PRKCE PRKCG PRKCH PRKCI PRKCQ PRKCZ TLR7
